Paper: PMC2876081
Gene lists read by software from the paper's tables and supplementary files (Rummagene). Names were converted to human gene symbols, whatever the organism studied; row order is not kept.

Column: 1471-2407-10-178.nxml--SOCS1
Caption: Table **5**  Prediction of overall survival and disease free survival, using multivariate analysis based on Cox regression modelNPIGradeTNMNodalSOCS1SOCS2SOCS3SOCS4SOCS5SOCS6SOCS7
Genes (6): SOCS6, SOCS2, SOCS4, SOCS3, SOCS7, SOCS5

Column: 1471-2407-10-178.nxml--PREDECTIVE_FACTORS
Caption: Table **5**  Prediction of overall survival and disease free survival, using multivariate analysis based on Cox regression modelNPIGradeTNMNodalSOCS1SOCS2SOCS3SOCS4SOCS5SOCS6SOCS7
Genes (9): SOCS6, SOCS5, ADAMTS2, SOCS7, SOCS2, TENM1, SOCS4, SOCS1, SOCS3
